Source: Rummagene, which extracts columns of genes from supplementary tables. Genes are given as human symbols even where the study used another organism, and not in the table's order.

Genes (42): COL4A4 COL1A1 COL19A1 COL4A3 COL24A1 COL4A5 COL7A1 COL17A1 COL3A1 COL5A3 COL20A1 COL4A2 COL22A1 COL15A1 COL5A2 COL9A1 COL16A1 COL4A6 COL12A1 COL14A1 COL23A1 COL27A1 COL8A1 COL6A1 COL6A2 COL25A1 COL5A1 COL11A2 COL6A3 COL21A1 COL6A6 COL9A3 COL10A1 COL28A1 COL1A2 COL9A2 COL8A2 COL2A1 COL13A1 COL11A1 COL4A1 COL18A1
Column: 12885_2021_9136_MOESM3_ESM.xlsx-Sheet1-Collagen
Caption: considered subsets with collagen genes significantly expressed with an average RSEM > 200. Table **S3**  Additional file 3 : Table S3. Average expression level of each collagen gene in the STAD TCGA cohort. Values are RSEM

Genes (11): COL6A5 COL4A5 COL5A2 COL15A1 COL11A1 COL10A1 COL17A1 COL16A1 COL1A1 COL3A1 COL4A1
Column: 12885_2021_9136_MOESM4_ESM.xlsx-All_Muts_All_Cases-Genes
Caption: tumors with at least one mutation in 2 or 3 expressed collagen genes (Table **S4**)  Additional file 4 : Table S4. Collagen gene combinations identified from combinatorics approach

Genes (16): COL6A2 COL11A1 COL18A1 COL5A2 COL3A1 COL8A1 COL7A1 COL4A5 COL4A1 COL6A1 COL15A1 COL6A5 COL8A2 COL1A2 COL17A1 COL16A1
Column: 12885_2021_9136_MOESM4_ESM.xlsx-All_Muts_All_Cases-Unnamed_6
Caption: tumors with at least one mutation in 2 or 3 expressed collagen genes (Table **S4**)  Additional file 4 : Table S4. Collagen gene combinations identified from combinatorics approach

Genes (11): COL7A1 COL4A1 COL4A5 COL6A5 COL8A2 COL5A1 COL9A2 COL3A1 COL6A1 COL6A2 COL8A1
Column: 12885_2021_9136_MOESM4_ESM.xlsx-All_Muts_All_Cases-Unnamed_7
Caption: tumors with at least one mutation in 2 or 3 expressed collagen genes (Table **S4**)  Additional file 4 : Table S4. Collagen gene combinations identified from combinatorics approach

Genes (8): COL16A1 COL11A1 COL4A5 COL17A1 COL10A1 COL5A2 COL15A1 COL14A1
Column: 12885_2021_9136_MOESM4_ESM.xlsx-Missense_All_Cases-Genes
Caption: tumors with at least one mutation in 2 or 3 expressed collagen genes (Table **S4**)  Additional file 4 : Table S4. Collagen gene combinations identified from combinatorics approach

Genes (13): COL18A1 COL16A1 COL17A1 COL15A1 COL6A5 COL11A1 COL4A5 COL4A1 COL5A2 COL6A1 COL7A1 COL9A2 COL8A2
Column: 12885_2021_9136_MOESM4_ESM.xlsx-Missense_All_Cases-Unnamed_6
Caption: tumors with at least one mutation in 2 or 3 expressed collagen genes (Table **S4**)  Additional file 4 : Table S4. Collagen gene combinations identified from combinatorics approach

Genes (7): COL6A5 COL9A2 COL6A2 COL4A1 COL3A1 COL7A1 COL8A1
Column: 12885_2021_9136_MOESM4_ESM.xlsx-Missense_All_Cases-Unnamed_7
Caption: tumors with at least one mutation in 2 or 3 expressed collagen genes (Table **S4**)  Additional file 4 : Table S4. Collagen gene combinations identified from combinatorics approach

Genes (6): COL10A1 COL15A1 COL14A1 COL4A1 COL12A1 COL11A1
Column: 12885_2021_9136_MOESM4_ESM.xlsx-Truncation_All_Cases-Genes
Caption: tumors with at least one mutation in 2 or 3 expressed collagen genes (Table **S4**)  Additional file 4 : Table S4. Collagen gene combinations identified from combinatorics approach

Genes (19): COL4A1 COL7A1 COL4A5 COL17A1 COL18A1 COL5A1 COL3A1 COL12A1 COL6A3 COL1A1 COL5A3 COL1A2 COL5A2 COL14A1 COL27A1 COL15A1 COL11A1 COL16A1 COL4A2
Column: 12885_2021_9136_MOESM4_ESM.xlsx-Truncation_All_Cases-Unnamed_6
Caption: tumors with at least one mutation in 2 or 3 expressed collagen genes (Table **S4**)  Additional file 4 : Table S4. Collagen gene combinations identified from combinatorics approach

Genes (20): COL12A1 COL5A2 COL15A1 COL5A1 COL9A2 COL16A1 COL18A1 COL1A1 COL14A1 COL5A3 COL4A2 COL8A2 COL1A2 COL6A2 COL7A1 COL3A1 COL17A1 COL6A3 COL8A1 COL4A1
Column: 12885_2021_9136_MOESM4_ESM.xlsx-Truncation_All_Cases-Unnamed_7
Caption: tumors with at least one mutation in 2 or 3 expressed collagen genes (Table **S4**)  Additional file 4 : Table S4. Collagen gene combinations identified from combinatorics approach

Genes (6): COL11A1 COL4A1 COL12A1 COL1A2 COL10A1 COL15A1
Column: 12885_2021_9136_MOESM4_ESM.xlsx-All_Muts_MSS_only-Genes
Caption: tumors with at least one mutation in 2 or 3 expressed collagen genes (Table **S4**)  Additional file 4 : Table S4. Collagen gene combinations identified from combinatorics approach

Genes (11): COL6A5 COL11A1 COL6A2 COL1A2 COL4A1 COL16A1 COL27A1 COL18A1 COL5A3 COL1A1 COL6A1
Column: 12885_2021_9136_MOESM4_ESM.xlsx-All_Muts_MSS_only-Unnamed_6
Caption: tumors with at least one mutation in 2 or 3 expressed collagen genes (Table **S4**)  Additional file 4 : Table S4. Collagen gene combinations identified from combinatorics approach

Genes (5): COL6A2 COL6A1 COL7A1 COL5A3 COL9A2
Column: 12885_2021_9136_MOESM4_ESM.xlsx-All_Muts_MSS_only-Unnamed_7
Caption: tumors with at least one mutation in 2 or 3 expressed collagen genes (Table **S4**)  Additional file 4 : Table S4. Collagen gene combinations identified from combinatorics approach

Genes (17): COL4A5 COL1A1 COL18A1 COL5A1 COL15A1 COL17A1 COL4A2 COL5A3 COL5A2 COL6A1 COL3A1 COL27A1 COL1A2 COL10A1 COL16A1 COL14A1 COL11A1
Column: 12885_2021_9136_MOESM4_ESM.xlsx-All_Muts_MSIH-Genes
Caption: tumors with at least one mutation in 2 or 3 expressed collagen genes (Table **S4**)  Additional file 4 : Table S4. Collagen gene combinations identified from combinatorics approach

Genes (20): COL17A1 COL5A1 COL16A1 COL4A5 COL6A2 COL5A2 COL15A1 COL4A2 COL18A1 COL1A1 COL12A1 COL14A1 COL8A2 COL3A1 COL4A1 COL6A1 COL5A3 COL7A1 COL6A5 COL1A2
Column: 12885_2021_9136_MOESM4_ESM.xlsx-All_Muts_MSIH-Unnamed_6
Caption: tumors with at least one mutation in 2 or 3 expressed collagen genes (Table **S4**)  Additional file 4 : Table S4. Collagen gene combinations identified from combinatorics approach

Genes (10): COL8A1 COL5A3 COL9A2 COL8A2 COL7A1 COL6A1 COL18A1 COL4A5 COL5A2 COL3A1
Column: 12885_2021_9136_MOESM4_ESM.xlsx-All_Muts_MSIH-Unnamed_7
Caption: tumors with at least one mutation in 2 or 3 expressed collagen genes (Table **S4**)  Additional file 4 : Table S4. Collagen gene combinations identified from combinatorics approach

Genes (17): COL11A1 COL17A1 COL4A2 COL14A1 COL5A2 COL6A1 COL3A1 COL1A2 COL16A1 COL10A1 COL15A1 COL12A1 COL7A1 COL5A1 COL18A1 COL4A5 COL5A3
Column: 12885_2021_9136_MOESM4_ESM.xlsx-Missense_MSIH-Genes
Caption: tumors with at least one mutation in 2 or 3 expressed collagen genes (Table **S4**)  Additional file 4 : Table S4. Collagen gene combinations identified from combinatorics approach

Genes (19): COL6A5 COL27A1 COL17A1 COL4A5 COL9A2 COL18A1 COL1A1 COL6A2 COL8A1 COL4A2 COL7A1 COL8A2 COL14A1 COL5A2 COL1A2 COL5A3 COL16A1 COL3A1 COL15A1
Column: 12885_2021_9136_MOESM4_ESM.xlsx-Missense_MSIH-Unnamed_6
Caption: tumors with at least one mutation in 2 or 3 expressed collagen genes (Table **S4**)  Additional file 4 : Table S4. Collagen gene combinations identified from combinatorics approach

Genes (5): COL6A1 COL6A5 COL5A2 COL17A1 COL4A5
Column: 12885_2021_9136_MOESM4_ESM.xlsx-Missense_MSIH-Unnamed_7
Caption: tumors with at least one mutation in 2 or 3 expressed collagen genes (Table **S4**)  Additional file 4 : Table S4. Collagen gene combinations identified from combinatorics approach

Genes (7): COL12A1 COL18A1 COL11A1 COL4A5 COL15A1 COL4A1 COL14A1
Column: 12885_2021_9136_MOESM4_ESM.xlsx-Truncation_MSIH-Genes
Caption: tumors with at least one mutation in 2 or 3 expressed collagen genes (Table **S4**)  Additional file 4 : Table S4. Collagen gene combinations identified from combinatorics approach

Genes (11): COL14A1 COL15A1 COL3A1 COL6A1 COL18A1 COL4A1 COL17A1 COL12A1 COL1A1 COL5A2 COL5A3
Column: 12885_2021_9136_MOESM4_ESM.xlsx-Truncation_MSIH-Unnamed_6
Caption: tumors with at least one mutation in 2 or 3 expressed collagen genes (Table **S4**)  Additional file 4 : Table S4. Collagen gene combinations identified from combinatorics approach

Genes (10): COL6A2 COL4A1 COL8A1 COL6A1 COL15A1 COL5A2 COL3A1 COL8A2 COL9A2 COL1A1
Column: 12885_2021_9136_MOESM4_ESM.xlsx-Truncation_MSIH-Unnamed_7
Caption: tumors with at least one mutation in 2 or 3 expressed collagen genes (Table **S4**)  Additional file 4 : Table S4. Collagen gene combinations identified from combinatorics approach

Genes (35): COL27A1 COL22A1 COL4A6 COL9A3 COL24A1 COL9A2 COL4A1 COL4A5 COL4A3 COL4A2 COL15A1 COL20A1 COL4A4 COL1A2 COL26A1 COL18A1 COL7A1 COL5A3 COL11A2 COL6A1 COL3A1 COL21A1 COL23A1 COL12A1 COL13A1 COL19A1 COL28A1 COL25A1 COL1A1 COL2A1 COL8A1 COL9A1 COL10A1 COL17A1 COL14A1
Column: 12885_2021_9136_MOESM1_ESM.docx-0-Gene
Caption: Collagen type IV, membrane (i.e. type XVII) and other (type VII, XXVIII) [5] (Table **S1**)  Additional file 1 : Table S1. Collagen family for collagens of interest in stomach cancer

Paper: PMC8815231
